Paper: PMC3216398
Source: Rummagene, which extracts columns of genes from supplementary tables. Genes are given as human symbols even where the study used another organism, and not in the table's order.

Column: v1.xml-Table_3-Symbol
Genes (39): AIFM1 ANGPTL2 AP2A1 AP2S1 ARPC4 ASB7 BRIX1 CALHM2 CCDC50 CD2AP CDK2AP1 CDK5RAP1 DPH6 EIF1 FAHD1 FANCD2 GMFB HIPK1 MBD2 PAIP2 PHAX PIP4P2 PLEKHG5 PPIL1 PRPF18 PRPS1 RGS2 RIOX2 RNLS SH3BP2 SKA3 SRSF3 STARD3NL TAF1A TEX264 VCL YWHAG ZDHHC11 ZNF207
